Paper: PMC9284228
Gene lists read by software from the paper's tables and supplementary files (Rummagene). Names were converted to human gene symbols, whatever the organism studied; row order is not kept.

Column: Table_1.xlsx-S1-Supplementary_Table_S1_List_of_top_100_Central_Genes_present_in_Activated_Repressed_TopNets_across_different_cell_lines_post_SC2_infection
Caption: identify the top 100 central genes each in the activated and repressed TopNets ( **Supplementary Table S1**)  Click here for additional data file
Genes (99): ADAM17 ADCY2 AGAP2 AKAP12 ANK2 APOE ATXN1 CBS CD226 CDH2 CDS1 CEBPG CEP290 CREB5 CSNK1G3 DMD EFNA5 EGFR ELF1 EPB41 EPHB2 ETS1 EZH1 FGF13 FGF2 FYN GRB10 HBEGF HBP1 HHAT HTT ITPR1 KHDRBS3 L1CAM MAF MAP2 MAPK11 MAPK13 MAPT MAST1 MYH9 N4BP3 NEDD4 NFKB1 NFKB2 NGEF PAFAH1B2 PAG1 PCK2 PDE2A PDE9A PKN1 PLCG2 PLD1 PRKAG1 PRKCA PRKCE PRKCI PRUNE2 PSD PSPH PTPN21 RASA1 RBL2 REST RNF2 RXRA SCYL2 SETDB1 SH3BP2 SIN3B SMAD4 SMARCC1 SNTB1 SP1 SPHK1 SPTBN2 SPTBN4 SRF SRR STAT3 TAF1 TCF12 TGFA TMEM216 TOM1L1 TSC22D3 UBE2E1 UNC5B VAV1 VLDLR WASF2 XDH XRCC4 YES1 YY1 ZEB1 ZNF274 ZNF277

Column: Table_1.xlsx-S1-Unnamed_1
Caption: identify the top 100 central genes each in the activated and repressed TopNets ( **Supplementary Table S1**)  Click here for additional data file
Genes (100): ACAP3 AK2 AKR7A2 AKT3 ANGPT1 ANKS1A ANXA9 ARMC5 ARRB2 ASF1B ASPSCR1 ATAD2 ATF6 ATP6V0D1 AVPI1 BCAS1 BCL2L11 BEND6 BFAR BLM BMP7 BRCA1 BRI3BP CC2D1A CCNE2 CCNO CDC25A CDC45 CDCA7L CDK2 CDKN1A CDKN2C CEACAM1 CENPL CHEK2 CHGB CIAO1 CLN6 CRIP2 CRK CSTF1 CTCF CTDP1 DAG1 DARS2 DCK DCLRE1B DGCR8 DLGAP5 DNAJB2 DNMT1 DOK4 DSCC1 DTL DUSP2 E2F1 EFNB1 EFNB2 EFNB3 EPHA4 EPHB3 EPHB6 EXO1 FEN1 FGFR2 GINS2 HIC1 ITGB2 KAT2A LIG1 LZTR1 MCM10 MCM2 MCM3 MCM6 MCM7 MYBL2 NGEF NOTCH1 PBK PCYT2 PI4KB PIK3R3 POLA1 POLA2 POLE POLE2 POP7 RAD21 RASA1 RFC2 RFC4 RHOG RPA1 RYK SKP2 SYK TXK VAV3 WDHD1

Column: Table_1.xlsx-S1-Unnamed_3
Caption: identify the top 100 central genes each in the activated and repressed TopNets ( **Supplementary Table S1**)  Click here for additional data file
Genes (98): ACOT8 ACP2 ACSF3 ADPRHL1 ADSL ALG10 ALG10B ALKBH3 APPL2 AQR ARHGAP1 ASB6 ATF1 B3GAT3 BCL11A BHLHE40 BMS1 BRD9 CCDC137 CCDC71 CCDC77 CCNT2 CDK5RAP1 CDKL3 CHMP2A COMMD2 COPS2 COPS7B COQ4 CPSF7 CREBBP CSAD CTCF CTR9 CUL4A CUL7 DBNL DCAF10 DCDC1 DCP1A DDOST DDX55 DHRS2 DHX8 DMAP1 DNAJC14 DNAJC24 DPCD DPM1 DPM3 DPP9 DUS1L E2F4 EAF1 EBNA1BP2 EDC4 EFCAB7 EIF1AD EIF2B1 EME1 EME2 EMG1 EP300 EXD3 EXOC3 EXOSC3 EXOSC4 FAM114A2 FAM32A FBXL18 FBXL6 FBXO22 FBXO28 FBXW11 FBXW2 FBXW8 FBXW9 FCF1 FEN1 FRA10AC1 FUBP3 GABPA GABPB1 HCFC1 MAFF MXI1 NFKB1 NFKBIA NGFR NR1D1 PCF11 POU2F2 PPARGC1A PRDM1 REST SP1 SP3 ZBTB17

Column: Table_1.xlsx-S1-Unnamed_4
Caption: identify the top 100 central genes each in the activated and repressed TopNets ( **Supplementary Table S1**)  Click here for additional data file
Genes (100): ACKR3 ADCK1 ADCY3 AFG3L2 APTX ATF1 ATM ATR BACH1 BARD1 BCKDK BDP1 BLM BRCA1 BRCA2 C5AR1 CAMK2G CAMKK2 CARM1 CASP1 CCNB3 CCNE1 CDC45 CDC7 CDH24 CDK2 CHEK1 CINP CLN3 CNTN2 CREBBP CYB5R2 DDAH2 DIAPH1 DLGAP5 DMC1 E2F1 EFNA5 EFNB1 EFNB2 EGFR EHMT2 EP300 FANCD2 FANCG FANCI GALT GINS1 GINS2 GNG2 GOLGA4 GRIK2 GRIP1 HMG20B IDE IGF2 KIF11 KIF23 LIPG LOXL4 MAPKAPK5 MCM3 MED4 MLH1 MLH3 NCAPG NIF3L1 NR3C1 ORC2 ORC3 ORC6 PALB2 PARP1 PBLD PICK1 PLCB1 PLCB4 PLCG1 PLSCR3 POLE2 PRKDC PTGDR2 RAD18 RAD21 RAD51 RBBP8 RRAD RXRA SEMA4G SIRT4 STAT5A TIAM1 TIMELESS TOP3A TOPBP1 TREX1 TRIP13 USP11 VAC14 XRCC3

Column: Table_1.xlsx-S1-Unnamed_6
Caption: identify the top 100 central genes each in the activated and repressed TopNets ( **Supplementary Table S1**)  Click here for additional data file
Genes (100): ABL1 ANKRD33B ARRB1 ARRB2 ATM AURKA BAG4 BARD1 BCL10 BCL11A BIRC2 BMPR2 BTRC CAMKK1 CARD11 CASP1 CASP10 CASP2 CASP3 CASP6 CD22 CDC34 CHUK COMMD1 CRADD CSNK1A1 CSNK2A2 CTCF CUL1 DNAJA3 DTNB E2F3 EP300 ERC1 ESRRA FBXW11 GAS7 HDAC3 HDAC4 HDAC5 HIVEP3 IKBKB IKBKG IKZF3 IRAK2 IRF9 IRS2 LRSAM1 LTB MAFF MALT1 MAP2K4 MAP3K1 MAP3K14 MAP3K2 MAP3K3 MAP3K5 MAP3K7 MAP3K8 MAPK1 MAPK14 MAVS MED19 MEF2A NFKB1 NFKB2 NFKBIA NGFR NKIRAS1 NKIRAS2 NLRP1 NOD1 NOD2 NUAK1 PIK3R1 PRKCI PTK2B PTPN1 PTPN13 RELA RELB RIPK1 RIPK2 RPS6KA1 SERPINB9 SLC25A4 SPOP TANK TBK1 TNFRSF11A TNFRSF19 TNFRSF9 TNFSF9 TRADD TRAF1 TRAF2 TRAF6 TRAFD1 TRAIP TRIM37

Column: Table_1.xlsx-S1-Unnamed_7
Caption: identify the top 100 central genes each in the activated and repressed TopNets ( **Supplementary Table S1**)  Click here for additional data file
Genes (100): AARS2 ABCA1 ADCY2 ADSL AGXT AK5 AK7 ANAPC10 ANPEP APBB1 APOE ARHGAP4 BECN1 CACNA1A CARD11 CCL26 CCR7 CD14 CDIPT CENPA CRIP2 CRKL CUEDC2 DGKZ DMD ENTPD1 EPHA10 F8 FURIN FYN GCAT GGCX GNA12 GNAI1 GNB5 GNG4 GPER1 GULP1 IGF1R IL1R1 INPP4A INPP4B INPP5B INPP5E IRS1 JAK1 KAT5 KCNJ12 LAT LEPR LIG1 LRP1 MAEA MARK2 MAST1 MAST2 MRAS NME3 NOS1AP NOTCH1 NRAS OCRL OIP5 PAG1 PBX3 PDE3B PDE8A PEX5 PI4K2A PI4K2B PI4KA PI4KB PIK3CB PIK3CD PIK3R2 PKIA PLG PRKACA PROC PROS1 PTGDR2 PTPN6 RILPL2 RRM1 RRM2B S1PR5 SCN5A SERPINB6 SNTB2 SOCS6 SOCS7 SOS1 SOS2 STRN4 SYK TGFBR1 TGFBR2 TIAM1 TRIM46 VAV3

Column: Table_1.xlsx-S1-Unnamed_9
Caption: identify the top 100 central genes each in the activated and repressed TopNets ( **Supplementary Table S1**)  Click here for additional data file
Genes (100): ABL1 ACTA1 ANKS4B ARRB1 ARRB2 ATM AURKA BAG4 BARD1 BCL10 BMPR2 BTRC CAMKK1 CAMKK2 CASP10 CASP2 CASP3 CASP6 CDC34 CHUK CLK4 CNTF COMMD1 CRY1 CSNK1A1 CSNK1G2 CSNK2A2 CTCF CUL1 DNAJA3 DTNB DYRK4 EP300 ERC1 ESRRA FBXW11 GATA3 GPBP1L1 HDAC4 HDAC5 HIRIP3 HIVEP3 IKBKB IKBKG IRAK2 LRSAM1 MALT1 MAP2K1 MAP2K4 MAP2K5 MAP3K1 MAP3K14 MAP3K2 MAP3K3 MAP3K5 MAP3K7 MAP3K8 MAPK1 MAPK14 MAVS MED19 MEF2A NFKB1 NFKB2 NFKBIA NGFR NKIRAS1 NKIRAS2 NOD1 NOD2 NOTCH1 PIK3R1 PRKACA PRKCI PTPN1 PTPN13 RAPGEF4 RELA RELB RIPK1 RIPK2 RPS6KA1 RTN4R SLC25A4 SP1 TANK TNFRSF11A TNFRSF19 TNFRSF9 TNFSF9 TRADD TRAF1 TRAF2 TRAF3 TRAF6 TRAFD1 TRAIP TRIM37 ZFPM1 ZFPM2

Column: Table_1.xlsx-S1-Unnamed_10
Caption: identify the top 100 central genes each in the activated and repressed TopNets ( **Supplementary Table S1**)  Click here for additional data file
Genes (100): ABCD3 ABI1 ACADM ACO1 ALG5 APPL1 ATM AURKA BDH2 BLCAP CAT CBLB CENPA CENPH CENPK CEP70 CLDN11 CMTM3 CNOT6 CPNE4 CPSF2 CPSF3 CSK CTCF CTPS2 DENR DLGAP5 DTWD2 DUSP3 EGF ENTPD4 FHL1 GMFB GTF2B HIPK1 HMMR IARS2 IDH1 IFNAR1 IFT38 ITCH ITGA4 ITGB3BP KIF11 KIFAP3 KITLG LY6G5C MAPK1 MAPK3 MBP MCCC2 MEST MNAT1 NCBP2 NCK2 NDC80 NEK2 NEK5 NFU1 NME7 NNT NPL NRSN2 NTPCR NUF2 NUP107 NUP37 OCRL PAG1 PARM1 PHF5A PIK3C3 PIK3CA PLCG1 POLR2B PRKACA RAB37 RAB4A RAB5A RABL3 RAD21 RAP1A RBBP8 RBPJ RNMT RPA2 RPS6KA3 RRM1 SLC9A1 SNAP23 STAM2 STX2 SUPT16H TGFB1 TGFB2 TIPIN TTK VCAN WASL YY1

Column: Table_1.xlsx-S1-Unnamed_12
Caption: identify the top 100 central genes each in the activated and repressed TopNets ( **Supplementary Table S1**)  Click here for additional data file
Genes (100): AARS2 ABCF3 ACVR1B ACY1 ADA ADCK2 ADCY1 ADCY2 ADCY3 ADCY4 ADCY6 ADCY7 ADCY9 ADSL AGXT AICDA AK2 AK4 AK5 AK7 ALDH18A1 ALDH4A1 AMPD2 AP2A1 ASS1 BCKDK CANT1 CBS CD22 CDA CDC45 CDK3 CDK5 CDK6 CLK3 CSNK2A2 CTH DCK DHRS1 DLG4 DPF1 DUSP2 DYRK1B DYRK2 DYRK4 E2F1 EARS2 EFNA3 EGFR ENPP1 ENTPD1 ENTPD4 ENTPD5 ENTPD6 ESRRA FARSA FASTK FASTKD5 FDXR FHIT GCLM GDA GGT7 GLUD1 GMPR2 GNAI1 GNAL GOT1 GP6 GPT GTF2F1 GTF2H1 HIRA HIRIP3 IDH2 IL7 ITPA LYN NLGN3 NMNAT1 NMNAT3 NT5C2 NT5M OAT PARP6 PDE11A PDE2A PDE8A PIK3R1 PLCB1 PLCG1 POLR2A PTPN6 PYCR2 RRM2B STAT5A STRN4 SYK TRIM46 TST

Column: Table_1.xlsx-S2-Supplementary_Table_S2_List_of_top_100_Upregulated_and_Downregulated_DEGs_across_different_cell_lines_post_SC2_infection
Caption: identify the top 100 central genes each in the activated and repressed TopNets ( **Supplementary Table S1**)  Click here for additional data file
Genes (99): ABCA1 ABLIM3 ACHE ADM2 AKT3 ALDH1L2 AMPD3 ANK2 ANTXR2 ARRDC4 ASB2 ASS1 BACH1 BCAT1 BEST1 BEX2 CALCRL CBS CDCP1 CDKN1C CHAC1 COXFA4L2 CYP2E1 CYP4V2 CYTH4 DDX10 DHRS2 EGLN3 ETNK1 FAM90A1 FEZ1 FGF13 FHIT FUT1 FYN GPR160 HBEGF HERC6 HHIP HRK ICA1 IFNGR1 IGF2BP2 IKZF5 IL15RA IL7 IRAK2 ITGA2 LMTK1 LRCH3 MAF MAFF MAP2 MAPK13 MYH9 MYPN N4BP3 NIPAL4 NLRP1 PCDH1 PCK2 PIWIL2 PKP2 PLA2G4C PMAIP1 PODXL PRUNE2 RAET1E RCN1 REST RGMB RGPD5 RRAGD RUNX2 SCG5 SESN2 SLC15A3 SLC16A6 SLFN5 SORCS2 SPAG4 SULT1C2 SUMO3 SYT5 TCP11L2 TMEM156 TNFRSF9 TNFSF4 TRAF1 TSC22D3 TSEN15 UGCG ULBP1 UNC5B UPK1A USO1 VLDLR ZNF277 ZNF774

Column: Table_1.xlsx-S2-Unnamed_1
Caption: identify the top 100 central genes each in the activated and repressed TopNets ( **Supplementary Table S1**)  Click here for additional data file
Genes (100): ADAT3 ALDH4A1 ALG14 ANGPT1 ANKS4B ANXA9 AP1M2 AQP3 ARHGAP30 ARHGAP33 ASF1B BAAT BCAS1 BHMT2 CCK CCNE2 CDKN2C CELSR1 CFP CHTF18 COMMD4 CYP2C19 DDOST DISP2 DOK4 DTL E2F1 ELOVL3 EME2 EPHB3 EPN3 FAM111B FEN1 FGFR3 GCAT GGT5 GINS2 GLA HAMP IL17RB LDLRAP1 LIPE LRRC45 MAGIX MAP2K6 MCM10 MCM2 MCM3 MDGA1 MED26 MGAT5B MPP2 MXD3 NCALD NCAPD3 NEB NR4A2 NRG4 NRGN OLFML3 OPA3 OR10G3 PASK PCSK9 PEG10 PHKG1 PIGQ PIGR PIK3R3 POC1A POLA1 RASD1 RECQL4 RNF43 RPS6KL1 SDF2L1 SFXN2 SLC25A10 SLC38A12 SNTB2 SPC24 SPDEF SPIB SPTBN5 SULT1A2 SYTL5 TF TICRR TMEM53 TMT1A TNFSF15 TONSL TREX2 UPK3B VAMP1 VAV3 WDR90 WFIKKN1 ZNF28 ZNF696

Column: Table_1.xlsx-S2-Unnamed_3
Caption: identify the top 100 central genes each in the activated and repressed TopNets ( **Supplementary Table S1**)  Click here for additional data file
Genes (98): ABCC11 ACAP1 ACHE ALDH6A1 ANKRD36B AP3B2 ARHGAP33 ATP6V1G2 ATP7B BCL11A BHLHE41 BMF C4B CALCRL CAMKK1 CFP CMYA5 COL9A3 CUL7 CYP1A2 CYP27A1 CYP2E1 DBP DBR1 DDR2 DHRS2 DISP2 DLX2 DNAH5 DUSP8 ESCO2 ESPL1 FBXO15 FGF18 FGF7 FOSB FOXC2 FRMD4A GABPA GPR156 HYPK IL23A IQUB KCNN1 KHDRBS3 LTB LY75 LYST MAFF MEFV MPP1 MRPS31 MYH14 NCKAP5 NFKBID NFKBIZ NGFR NHEJ1 NR1D1 OR2AT4 PDZD7 PER1 PER3 PEX10 PHKG1 PIF1 PLIN1 PMAIP1 PNPLA3 POLA1 PPIB PRSS3 PYGM RHBDL2 SCAI SH3BP1 SKIC3 SLC7A8 ST8SIA1 TG TIGD2 TNFAIP6 TNK1 TNXB UBAC1 UPF1 UTS2B VPS11 WNK4 WRAP53 ZBTB11 ZNF121 ZNF429 ZNF432 ZNF57 ZNF596 ZNF774 ZNF92

Column: Table_1.xlsx-S2-Unnamed_4
Caption: identify the top 100 central genes each in the activated and repressed TopNets ( **Supplementary Table S1**)  Click here for additional data file
Genes (100): AFG3L2 AGTPBP1 ANKHD1-EIF4EBP3 ANKS1B APBA1 AS3MT ATP2A1 ATP6V0A4 ATP8B2 BEGAIN BEST3 BOK BRCA2 BTD C5AR1 CAMK2G CBR3 CCNB3 CD274 CDC45 CDK18 CENPI CLTB CNTN2 COL22A1 COXFA4L2 CRLF1 CTSV CYP2D6 DIRAS2 DNAH7 DPP4 DTNBP1 EDN2 ELOVL6 FADS1 FBXO27 FSCN2 FUT1 GFM1 GPM6B GRIP1 HBA2 HERC6 HSD17B2 HSD17B6 IDE IDH2 KCNJ11 KCNJ14 KLKB1 KMO KMT2C LDLRAP1 LIPG LOXL2 LPAR3 LPAR6 LRP11 LY6G5C MAGIX MEIG1 MGAT3 MTSS1 NCAPG2 NES NEURL2 NIPAL4 NPL OLFML2A PARVA PBX4 PCBD2 PDZD11 PLEKHG6 PLTP POU2AF1 PRAM1 PRRC1 PSCA RASSF4 RFESD SLAMF7 SNX15 SYNC TNFRSF19 TNFSF12 TREX1 TRIM34 TSHZ1 UBA7 VAMP1 WARS2 WNT9A WRNIP1 YOD1 ZFYVE9 ZNF44 ZNF704 ZNF81

Column: Table_1.xlsx-S2-Unnamed_6
Caption: identify the top 100 central genes each in the activated and repressed TopNets ( **Supplementary Table S1**)  Click here for additional data file
Genes (98): ALDH1L2 AOX1 APOL6 ARL8B ART4 BATF2 BBC3 BDKRB2 BOC C1QTNF1 CASP1 CD274 CHAC1 COXFA4L2 CREB5 CSPP1 CTH CX3CL1 CYP1B1 CYTH4 DHX58 DOC2B DUSP23 EDN2 ENKUR FLT3LG FOSB FRMD4A FSCN2 FUT1 HEATR6 HERC5 HERC6 HIC1 HIVEP2 HSD17B14 HSH2D IDO1 IFIT5 IFNGR1 IKZF3 IL12A IL15 IRAK2 KANK3 KIF6 KLF10 KMO LAMP3 LGR6 LMO2 LTB MAP3K8 MEIG1 NACAD NFKBIA NLRP1 NOD2 NR1I3 NRXN3 OAS2 OTUD1 P2RY6 PARP14 PCK2 PDE4B PGM5 PHLDB2 PLXNA4 PMAIP1 POLR2A PPP4R2 PRAM1 PRDM1 PTAFR PTGER2 RASGRP3 RGMB RND1 RUNX2 SLC15A3 SLFN5 SP110 SULT1C2 TLR6 TMEM140 TNFRSF9 TNIP3 TRAF1 TRANK1 TRPM6 ULBP1 UNC13A XAF1 ZBTB20 ZNF546 ZNF92 ZNFX1

Column: Table_1.xlsx-S2-Unnamed_7
Caption: identify the top 100 central genes each in the activated and repressed TopNets ( **Supplementary Table S1**)  Click here for additional data file
Genes (100): AGXT AK5 APOD ASIC1 ATP6V1B1 B9D1 BEGAIN BORA CACNA1D CACNB4 CCL26 CCNB3 CDH23 CDH7 COL21A1 CRYM CTRC DCDC1 DICER1 DNAI3 DSEL EPN3 FAM78A FAM81A FGFR3 FLRT2 GMFG GNPDA2 HES6 HHIP HPX IGSF6 IL17RB ITPKA JRK KCNJ12 LDLRAP1 LHFPL5 LHX6 LRP1 LRRC45 LSP1 LYNX1 MDH1B MEF2B MNS1 MOB1B MT1A MXD3 NEB NFASC NKD1 NRG4 NUDT8 OAZ3 ODAD3 OPA3 PAG1 PCSK6 PDE1A PDGFD PIGQ PIK3R2 POLA1 POU2AF1 PPIB PRDM16 PROC PRODH PSD RAB36 RAB3IL1 RAPGEF4 RECQL4 RERG RGPD1 RPGRIP1 RRAGB RRM2B S1PR5 SCARA3 SIK3 SLC38A12 SMARCA1 SNRNP25 SNTB2 SPIB SYT5 TFR2 TICRR TM7SF2 TMCO6 TMEM52 TMT1A TTC8 UNKL VASH1 WNT10B ZMYND10 ZNF774

Column: Table_1.xlsx-S2-Unnamed_9
Caption: identify the top 100 central genes each in the activated and repressed TopNets ( **Supplementary Table S1**)  Click here for additional data file
Genes (100): ACTA1 ADM2 AGXT AMH ANKRD23 ANKS4B BACH2 BDKRB2 BHLHE41 CACNB2 CACNG4 CCBE1 CD180 CHAC1 CPEB3 CREB5 CSRNP1 CTRC CYP1B1 CYP2S1 DDR2 DHRS2 DHX37 DHX58 DUSP2 DUSP8 FOXC2 FUT4 GATA3 GFI1 GJA3 HIC1 HIVEP2 IL12A INA ING1 IRAK2 ISL2 KCNE4 KCNF1 KCNN1 MAP3K8 MAST1 MFSD2A MMP17 MMP25 MPP4 MYLK3 MYPN N4BP3 NEDD9 NFKBIA NFKBID NGFR NHLH1 NMB NOD2 NR1D1 NR2F1 NR4A2 OTUD1 PDE4B PER1 PER2 PIM3 PIWIL4 PLA2G4C PLEKHA4 PLK3 POLR1G PON3 PPARGC1B PRDM1 PRDM16 RAP1GAP RELB RGMA SARM1 SCGB3A2 SCNN1D SIM2 SLC22A1 SLC25A25 SLC6A12 SPRED3 SPRY4 STC1 TBC1D10A TBX1 TNFSF15 TNNC2 TRAF1 TRIM69 XDH ZBTB48 ZFPM2 ZNF276 ZNF500 ZNF764 ZNF821

Column: Table_1.xlsx-S2-Unnamed_10
Caption: identify the top 100 central genes each in the activated and repressed TopNets ( **Supplementary Table S1**)  Click here for additional data file
Genes (100): ABCC11 ACADM ACADSB ACSM3 ACTR6 APOBEC3C ARK2C AS3MT ASAH1 ASB9 B3GALT1 BCAS2 BET1 C1GALT1C1 CCL28 CD109 CENPH CETN3 CHRNA5 CHURC1 CLEC2D CMYA5 COMMD8 COXFA4L2 CYBRD1 DGKB DNAI3 EGF ELOVL3 FBXO15 FKBP7 FPGT FZD6 GLCE GSG1 GSTO2 GTF2H5 HESX1 HGD HLTF HNMT HSD17B11 IFNAR1 IFT80 ITGA4 KITLG KLHL24 KLRG1 KMO LPCAT2 LY6G5C MCCC2 MED31 MEST MMAA MRPL13 MRPL50 NDUFA5 NEK5 NOSTRIN NRG4 NXNL2 OAT OLFM1 OR7D2 PAIP2B PCMTD1 PDE3B PDZK1 PIGK PIGN PIK3R3 PROS1 PSMD10 RAB37 SERINC3 SLC36A4 SNAP23 SPATA12 SPINK9 SPTLC3 SPTSSA SRBD1 SULT1B1 TMEM217 TMEM67 TMTC3 TP53INP1 TSLIG1 TSPAN6 U2AF1L4 UNC5CL VNN1 VPS26A WNK3 XAF1 YIPF5 YIPF6 ZMPSTE24 ZNF432

Column: Table_1.xlsx-S2-Unnamed_12
Caption: identify the top 100 central genes each in the activated and repressed TopNets ( **Supplementary Table S1**)  Click here for additional data file
Genes (100): AADAC ACACB ADAMTS4 AK5 ANK2 ANKRD44 ARHGEF25 B3GALT5 BEGAIN BNC2 BORA BSN C1QTNF1 CAMK1D CCDC127 CCNB3 CCR10 CD22 CDC45 CES1 CETN3 CLIC2 CTRL DAND5 DDIT4L DHDH DNAJC14 DNER DTNBP1 DUSP2 EID3 EXOC6 EXOSC1 FHIT FSCN2 GALNT16 GFI1 GLDC GMFG GNMT GP6 GPT HIRIP3 HOXA9 HSD17B6 IL7 IRAK2 IRF9 ISL2 KAZALD1 KCNN2 KIAA0319 KIF26A KIRREL3 LBX2 LCORL LTB MAP4K1 MED26 MEIG1 MYD88 NR2C2AP NRL NT5M OLFM1 OR8A1 PDE11A PELI2 PHKG1 PIF1 PIWIL4 POLR2J2 PPIC PRDM5 PRDM7 RAB3IL1 RASD1 RECQL4 RND1 ROS1 RPS6KL1 S100A5 SAMD11 SCN5A SEMA5B SHBG SLC22A4 SOD1 SYCP3 SYN2 SYT5 TNFAIP6 TNIP3 TXNDC12 UPK1A VNN1 VPS13B WNT11 XAF1 XK

Column: Table_1.xlsx-S8-Supplementary_Table_S8_List_of_top_100_most_frequent_central_genes_present_in_Activated_Repressed_TopNets_across_PBMCs_post_SC2_infection
Caption: identify the top 100 central genes each in the activated and repressed TopNets ( **Supplementary Table S1**)  Click here for additional data file
Genes (100): ANLN APP AURKA BIRC5 BRCA1 BUB1 BUB1B CASK CAV1 CBX1 CCNA1 CCNA2 CCNB1 CCNB2 CCNE1 CDC20 CDC25A CDC45 CDC6 CDCA2 CDCA3 CDCA5 CDK1 CDKN1A CDT1 CENPE CENPK CENPM CENPU CHEK1 CMPK2 COL4A4 CREBBP CTCF CTSG DLGAP5 E2F1 E2F8 EGF EP300 ESPL1 ESR1 FGF2 FN1 GINS1 GINS2 HGF HPSE IFNG IGF1 IGFBP7 JUN KIF11 KIF18A KIF23 MAD2L1 MCM10 MCM2 MCM4 MCM6 MELK MET MMRN1 MYBL2 NCAPG NCAPH NDC80 NUF2 NUSAP1 OAS2 OIP5 PBK PLK1 PLK4 POLE2 PTK2 RAD21 RAD51 RAD51AP1 RB1 RRM2 SDC1 SKA1 SMC2 SP1 SPARC SPC25 SPDL1 STAT2 TGFB1 TK1 TNF TOP2A TP53 TPX2 TRIP13 TSHR TTK TYMS VEGFA

Column: Table_1.xlsx-S8-Unnamed_5
Caption: identify the top 100 central genes each in the activated and repressed TopNets ( **Supplementary Table S1**)  Click here for additional data file
Genes (100): A2M ADCY1 ADORA1 AKT1 APP ARAF BMX BRCA1 C3 C5 CCL2 CCL23 CCL3L1 CCL3L3 CCL8 CCR10 CCR2 CCR3 CCR5 CCR7 CDK5 CREB1 CREBBP CTCF CXCL11 CXCR5 CXCR6 CYP1A1 CYP1A2 CYP1B1 CYP2B6 CYP2C19 CYP2C8 CYP2C9 CYP2E1 CYP2F1 CYP2S1 CYP3A5 DUSP2 DUSP22 EBF1 EGF EP300 EPHX1 ESR1 FABP4 GGT1 GGT7 GNA15 GNRH1 GPR17 GPX3 GPX7 GSR GSS GSTA1 GSTA4 GSTM1 GSTM2 GSTM3 GSTM5 GSTT2B GSTZ1 HBEGF HGF HLA-DRB3 HRH4 IAPP IFNG IGF1 IL10 IL15 IL4 IL6 IRF5 JAK2 JUN KISS1R LEP LIPE MAPK11 MAPK12 MGST1 MGST2 NFKB1 NR4A1 PIK3CA PMCH POMC PPARG PRL PTGDR2 RELA RXRA SRC TGFB1 TNF UGT2A3 UTS2 VIPR2

Column: Table_1.xlsx-S15-Unnamed_5
Caption: identify the top 100 central genes each in the activated and repressed TopNets ( **Supplementary Table S1**)  Click here for additional data file
Genes (526): ABCC5 ACAP2 ACOX1 ACP1 ADAM9 ADAMTS1 ADCK2 ADCY4 ADCY7 ADIPOQ ADIPOR2 ADRA2A AFF1 AGER AHNAK AHR AK1 AK2 AK5 AKT3 ALOX12 AMER1 ANGPTL6 AP1M1 AP2S1 AP4S1 APBA1 APOM APTX ARG2 ARHGDIA ARID5B ARRB1 ASIC1 ASPSCR1 ASXL1 ATAD5 ATF7IP ATP1A3 AURKC AXL BAG3 BANK1 BANP BATF BAZ2A BCL2L13 BCR BRMS1L BTBD10 C4BPA CAMK2G CAPS2 CARD11 CARHSP1 CARM1 CASP2 CASR CCDC116 CCDC85A CCDC85C CCDC90B CCL16 CCL25 CCL28 CCL3 CCL3L3 CCL4 CCL4L1 CCL4L2 CCM2 CCR10 CCR9 CD19 CD2 CD247 CD27 CD28 CD36 CD3G CD47 CD5 CD69 CD79B CD80 CD82 CD86 CD8A CD8B CDH5 CDK12 CDK14 CDKN2B CGGBP1 CHCHD4 CHD8 CHMP2B CHMP4C CHUK CKAP5 CLDN9 CLTB CMPK1 CNOT1 COL27A1 COL6A1 COL6A2 COL8A2 COMMD1 COPA COPS3 COPS4 COPS5 COPS7A COQ4 COX11 CPSF3 CR2 CRBN CRIP2 CRIPTO CRTC2 CRY1 CSF1R CSNK1A1 CSNK1E CSNK1G3 CSRNP1 CSTF2T CTLA4 CTU2 CUL3 CUL4A CUL7 CX3CR1 CXXC1 CYB5R2 CYP2C19 CYP51A1 CYTH2 DAB2 DAGLB DAXX DAZAP1 DCAF13 DCAF16 DCAF6 DCAF7 DDIT4 DDX10 DDX21 DDX41 DDX42 DDX56 DENND1A DES DFFA DFFB DGCR2 DGCR6L DGCR8 DGKE DHRS1 DIABLO DLGAP1 DLGAP3 DMD DMTF1 DNAJB2 DNM1 DOCK9 DOK1 DRC10 DSC1 DSP DYRK1A EFNB2 EGLN3 EIF3I ELAVL1 ELF1 ELK4 ENC1 ENTPD7 EOMES EPHA1 EPHA10 EPHB1 EPS15 ERAP2 ERCC2 ERF ESF1 ESR2 ESYT1 EXOC8 EXOSC7 F11R FADD FANK1 FBXO31 FBXO33 FBXO44 FHIT FMR1 FOSL2 FOXP3 FRK FRYL FZD4 G6PC1 GALR1 GATA3 GFAP GHRL GIT1 GLG1 GLRX3 GLYCTK GNAZ GPR17 GRAMD1C GRAP GRAP2 GRK4 GRK6 GSK3B GSS GTF2B GTF2F1 HAUS5 HBP1 HCFC1R1 HES4 HHAT HIPK2 HK1 HMGA1 HMGCR HMGN3 HNMT HNRNPA0 HSFX1 HSPG2 IER3 IFNAR2 IFT20 IGFBP4 IGFBP6 IKBKE IKZF3 IL11 IL12RB1 IL15 IL21 IL23A IL24 IL27RA IL2RA IL2RB IL31RA IL6ST IL7 IL7R INPP5B INPP5E IRF6 IRS2 ITGA11 ITGA7 ITGB8 ITK ITPKB ITPRIP ITSN1 JAK3 JPH4 JUP KCTD9 KHDRBS1 KHDRBS2 KIF5A KIR2DL3 KLF10 KLF4 KLHL22 KLHL25 KLHL3 LARP7 LAT LCK LEKR1 LIF LIG1 LIPA LIPG LMOD1 LMX1B LTK LUZP1 MAP2K1 MAP3K8 MAPK12 MAPK13 MAPK7 MAPK9 MAPT MATR3 MBNL3 MBTPS1 MED15 MED20 MED21 MED26 MED27 MED28 MED30 MED31 MEIS1 MFGE8 MINPP1 MIS12 MITF MRPL40 MS4A1 MST1R MTCP1 NAP1L5 NBN NCAM1 NCBP2 NCR3 NCSTN NDEL1 NDRG1 NDUFS1 NEDD4 NFATC1 NFE2L2 NFKBIZ NKX3-1 NOD2 NOLC1 NOS2 NOS3 NPAS2 NR4A1 NR4A2 NRAS NRIP2 NT5E NTN4 NUAK1 ODC1 OGT OLR1 OPRD1 OTUD4 P2RY12 PACSIN1 PARD6B PBX3 PDCD1 PDGFB PDGFRA PDGFRB PDIA3 PDK2 PDPK1 PEBP1 PELP1 PF4V1 PFDN1 PGM1 PI4K2B PI4KA PIAS1 PIAS4 PICK1 PIK3C2B PIK3R1 PIK3R2 PIK3R3 PIN1 PIP4K2A PIP4K2B PITPNA PKNOX1 PKP2 PKP4 PLA2G7 PLCB2 PLCB3 PLCD1 PLCD3 PLCD4 PLCE1 PLCG2 PLD2 PNN POLB POLN POMC POP7 POU2AF1 PPARGC1A PPFIA1 PPP1R13L PPP2R5D PPP3CC PRDM1 PRKACA PRKACB PRKCA PRKCH PRKCQ PRLR PRMT3 PROS1 PRPF3 PSMC5 PSMD1 PSMD10 PTGDS PTGES PTGS1 PTPRB PTPRH PTX3 PUS10 RAD17 RBBP4 RBL1 RBM27 RBM39 RCOR3 RECQL RELB REST RETN RFC3 RFC5 RNF125 RNF19A RORA RPA3 RPH3A RPS6KA5 RPS6KL1 RUMY2 S100A1 S100B S1PR3 S1PR5 SARS2 SATB1 SCD SDF2L1 SEMG1 SET SGK1 SH2D2A SIT1 SKAP1 SKI SLC18A2 SMAD5 SMARCA4 SNAP29 SNAPIN SNF8 SOCS1 SOS2 SPATS2L SPHK1 SPP1 SPTAN1 SSBP3 SSBP4 STAMBPL1 STK38 SUB1 SYK SYT2 TANK TBK1 TBX21 TCF12 TCF3 TCF7L2 TDG THRA THY1 TIA1 TICAM2 TIFA TIMP2 TNFRSF25 TNFSF11 TNFSF13B TOP1 TP53BP1 TRAF2 TRAT1 TRIM25 TRIM69 TRIP11 TRPC4AP TSSK4 TUB TXK UBE2I UBE2T UNC119 USP21 VIP VPS25 VPS37B VPS4A VPS4B XCL1 XCR1 XYLT2 ZAP70 ZBP1 ZWINT

Column: Table_1.xlsx-S17-Unnamed_3
Caption: identify the top 100 central genes each in the activated and repressed TopNets ( **Supplementary Table S1**)  Click here for additional data file
Genes (140): AARS2 ABCD3 ACADM ADCY3 ADSL AFG3L2 AKR7A2 ANKS1A ANXA9 APPL1 APTX ARHGAP4 ARMC5 ATF1 ATF6 AVPI1 BCAS1 BCL2L11 BDH2 BECN1 BFAR BRI3BP C5AR1 CACNA1A CARD11 CAT CC2D1A CCNO CD14 CENPL CIAO1 CINP CLN6 CMTM3 CNTN2 CPSF2 CRK CSTF1 CTPS2 CUEDC2 CYB5R2 DARS2 DENR DGCR8 DGKZ DIAPH1 DNMT1 DTWD2 EGF ENTPD4 EPHA10 EPHB6 GALT GGCX GINS1 GNAI1 GNG2 GNG4 GPER1 GULP1 HIPK1 IFNAR1 IFT38 IGF2 IL1R1 INPP4A INPP4B INPP5B INPP5E ITGB2 ITGB3BP KCNJ12 KIF23 KIFAP3 KITLG LAT LY6G5C LZTR1 MAEA MAPKAPK5 MARK2 MAST2 MCCC2 MED4 MEST NCBP2 NEK5 NFU1 NGEF NIF3L1 NRAS NTPCR OCRL ORC2 ORC3 PARM1 PBLD PDE3B PDE8A PEX5 PHF5A PIK3C3 PKIA PLCB4 PLSCR3 PROC PROS1 PTGDR2 RAB37 RAB4A RAB5A RAD18 RASA1 RFC2 RFC4 RILPL2 RNMT RPA2 RPS6KA3 RRAD S1PR5 SCN5A SEMA4G SERPINB6 SIRT4 SLC9A1 SNAP23 SNTB2 SOCS6 STRN4 STX2 TGFB2 TIAM1 TIMELESS TIPIN TOPBP1 TXK VAC14 VCAN WASL

Column: Table_1.xlsx-S17-Unnamed_8
Caption: identify the top 100 central genes each in the activated and repressed TopNets ( **Supplementary Table S1**)  Click here for additional data file
Genes (51): AURKA BIRC5 BRCA1 BUB1 CCNE1 CDC25A CDC45 CDCA3 CDCA5 CDK1 CDT1 CENPK CENPM CENPU CHEK1 CTCF DLGAP5 E2F1 E2F8 EGF ESPL1 FGF2 GINS2 KIF11 KIF18A KIF23 MAD2L1 MCM10 MCM2 MCM6 MELK MET MYBL2 NCAPG NCAPH NDC80 NUF2 OAS2 OIP5 PBK PLK4 POLE2 RAD21 RAD51 RAD51AP1 SKA1 SMC2 SP1 TGFB1 TRIP13 TTK

Column: Table_1.xlsx-S17-Unnamed_11
Caption: identify the top 100 central genes each in the activated and repressed TopNets ( **Supplementary Table S1**)  Click here for additional data file
Genes (31): ARAF BRCA1 CCR10 CCR7 CDK5 CREB1 CTCF CYP2C19 CYP2E1 CYP2S1 DUSP2 DUSP22 EGF GGT7 GNRH1 GSS GSTA4 GSTM2 GSTZ1 HBEGF IL15 IRF5 LIPE MAPK11 MAPK12 MGST2 NFKB1 PPARG RELA RXRA TGFB1

Column: fimmu-13-918817.nxml--Target
Caption: the top 5 potential drug molecules for each target (cell line and PBMC) in **Table 1**  Proposed small molecules potentially inhibiting the novel anti-SC2 targetsADCY2ADSLOCRLTIAM1BUB1PBK
Genes (6): ADCY2 ADSL BUB1 OCRL PBK TIAM1
